Gene lists read by software from the paper's tables and supplementary files (Rummagene). Names were converted to human gene symbols, whatever the organism studied; row order is not kept.

Genes (7): NCOA1, NCOA2, NCOA3, NCOA4, NCOA6, NCOR1, NCOR2
Column: main.nxml--Genes
Caption: 3% of cases. Some, such as those impacting NCoR2 did show enrichment in CRPC (**Table 2**)  Somatic mutations in AR-associated NCoA and NCoR coregulators in clinical PCa. COSMIC and cBio databases were queried for somatic mutations in genes that encode AR-associated NCoAs and NCoRs (28). The COSMIC database was queried via the Cancer browser, selecting for “prostate cancer” and “carcinoma” histology, and retrieving only data from genome-wide sequencing efforts. For cBIO analysis, datasets analyses are marked by first author of study that was examined#NCOA1NCOA2NCOA3NCOA4NCOA6NCOR1NCOR2

Paper: PMC7385509
